Paper: PMC3023804
Source: Rummagene, which extracts columns of genes from supplementary tables. Genes are given as human symbols even where the study used another organism, and not in the table's order.

Column: pone.0016344.s013.xls-S8_Expression_Correlated_Peaks-Ensembl_Gene_manually_assigned
Caption: of 118 expression-correlated peaks in the PPAR/H3K4 set, corresponding to 112 genes (Figure 2A, **Dataset S8**)  “Target gene set” defined by correlating ChIP-Seq and microarray data ( n = 112). (XLS)  Click here for additional data file
Genes (109): TSPAN14, NFATC3, TRIM25, IMPA2, SLC25A20, AHNAK, CSTF2T, RUNX1, ATP9A, SYTL3, IFIT2, ZMYND8, CPT2, GPR137, IFFO2, DOCK4, LIFR, RARRES1, SIL1, EXOC6B, BCL9L, ZSWIM9, CDH6, TALDO1, PHKB, TNPO3, RERE, TIMP4, FKBP15, ELOB, VOPP1, MBP, TTC33, SLC22A5, ADGRB2, MRFAP1L2, H4C3, KLF10, SLTM, CAMK2D, NUDT13, TARBP2, CYB5D2, PLIN2, ETFA, CSNK1G2, IGF2BP3, BIRC3, DNAH14, SCD, SOBP, PYY, PTEN, CXorf38, VAMP8, MRPS25, TMTC3, NUDT9, PPP1R21, ARMH3, BPNT1, NCOA7, CTBS, ETFDH, ISYNA1, KLHL22, PSCA, SAR1B, ACAA2, WSB2, PTX3, GEMIN6, UBE2G1, MYO18A, CDK8, SAXO6, DLAT, RNASEH2C, MLYCD, TNFRSF1A, PPP5C, ZNF367, NCR3LG1, MPI, KANK1, CPT1A, NFYA, DNAJC19, LTBP1, CACUL1, ELP3, APH1B, TMEM135, BLOC1S4, AK3, UROS, CDKN2C, H1-2, ECH1, PTCD1, CLEC16A, TTI2, KIAA2013, ANGPTL4, HIF1A, PRELID3B, GPR180, E2F5, HSDL2

Column: pone.0016344.s013.xls-S8_Expression_Correlated_Peaks-Gene_Name_manually_assigned
Genes (109): ZMYND8, ETFA, TSPAN14, KANK1, NCOA7, FKBP15, IFIT2, GPR180, SLC22A5, CLEC16A, GPR137, SYTL3, H4C3, ETFDH, ELOB, BCL9L, TRIM25, ECH1, DCP1A, AHNAK, UBE2G1, ARMH3, TNPO3, CYB5D2, WSB2, MYO18A, IFFO2, ZSWIM9, VOPP1, CXorf38, TARBP2, CAMK2D, GEMIN6, DNAJC19, VAMP8, PPP1R21, SLTM, SIL1, CSTF2T, NFATC3, LTBP1, CSNK1G2, TIMP4, BPNT1, LIFR, ANGPTL4, ADGRB2, KLHL22, KLF10, PPP5C, KIAA2013, TMTC3, E2F5, SAXO6, MPI, PSCA, NUDT13, SOBP, PRELID3B, PYY, CDKN2C, ATP9A, SLC25A20, NUDT9, SCD, IGF2BP3, TTC33, PTCD1, MLYCD, ELP3, CPT2, PHKB, CACUL1, BLOC1S4, EXOC6B, AK3, ZNF367, UROS, DOCK4, PTX3, BIRC3, TNFRSF1A, IMPA2, TALDO1, MBP, RNASEH2C, NFYA, CDK8, PTEN, DLAT, APH1B, HSDL2, RUNX1, CTBS, RARRES1, ISYNA1, MRPS25, H4C2, TTI2, RERE, CPT1A, HIF1A, ACAA2, TMEM135, SAR1B, DNAH14, CDH6, PLIN2, H1-2

Column: pone.0016344.s008.xls-S3_High_Confidence_PPAR_Peaks-Primary_Gene_ID
Caption: We then searched all 443 enrichment peaks with an FDR<0.05 (‘high confidence peak set’; **Dataset S3**)  High confidence PPARβ/δ peak set ( n = 443), consisting of peaks with a MACS-assigned FDR of less than 5% and fewer than 100 tags in the IgG track. (XLS)  Click here for additional data file
Genes (258): TGDS, IMPA2, ACAA2, FAM227B, AUTS2, ZNF444, ZNF354A, FKBP15, LPCAT3, ISYNA1, KCNN3, DOCK4, LUC7L, NFIC, PPP5C, MAP2, NAA20, VOPP1, UTP25, AK3, SLC25A20, MAF1, HSD17B12, PBRM1, DLAT, ECH1, PLIN1, MRPS25, HAX1, DNAH14, SCAF1, UCP3, PDE4B, COQ5, KIFBP, BET1L, ITFG1, IFFO2, TRAF3IP2, GUSB, VKORC1, TMTC3, ZCCHC24, FOXL1, DYNLT1, SLC38A4, PGLYRP4, SCRIB, SPIDR, CTNNBL1, ABR, MPI, AP3S2, TUT1, CLDN15, LASP1, CPT1A, TOMM7, ZC3H15, ZMAT2, PIK3IP1, DDI2, ZNF337, CTU1, DNAH5, NFYA, CDK8, TSPAN4, RCOR1, NFATC3, TARBP2, VAMP8, CTBS, PITPNM2, APH1B, PTRH2, SURF6, ASS1, CCDC18, PTDSS2, MOK, RAD52, SNAPC4, DLG4, SEC61A1, NCR3LG1, FKTN, ACSL3, TALDO1, PYY, CSNK1G2, NCOA5, DNAAF5, TMEM135, MLYCD, UROS, NAA30, WSB2, ZEB1, TBC1D8, AHCYL1, LBH, MRPL34, MGAT4B, SAXO6, DRC3, PPIF, HDGF, PKN2, RNF111, CWF19L2, ADNP, WDFY2, FAAP100, ZMIZ1, HSDL2, ADGRB2, TNFRSF1A, FERMT2, HADHB, FSIP1, CRLS1, GLP2R, AK9, LRRCC1, LMTK3, TNPO3, TRIM25, HS6ST1, SPNS3, ITGB6, BANP, SLC7A6OS, ANXA1, RNASEH2C, TBX6, JRK, NUDT13, RPS16, PRELID3B, ELP3, TAF5, CIAO3, CAPZA3, MTIF3, MCTP2, TBX15, GPR137, KLHDC9, STXBP2, HMGCS2, SLC25A18, HSD17B4, RNF223, H2BC4, TIMP4, ZSWIM9, ZNF862, H4C3, KIAA2013, LETMD1, PHAF1, ZZEF1, C4orf46, SHKBP1, NEXN, ZCCHC8, MFSD1, EMC8, H1-2, ELOC, ZNF354C, NR2C1, TTI2, MMD, GNAL, C19orf53, ZMYND8, BIRC7, SLCO3A1, PSMB6, PANK4, ISCA1, PDE1A, KLC1, ERP44, DCAF8, CLEC16A, OXSR1, LEO1, ATXN2, MAP1LC3B, PI4KB, CSTF2T, GALNT6, CACUL1, DMAC1, GUCD1, MYO18A, KLHL35, FAF1, EIF3D, KLF11, ETFB, NF1, DLC1, GRHL3, RPS3A, DRAM2, MADCAM1, MRFAP1, KRT7, ZNHIT6, PPP1R12C, GIT2, ETFA, FAM9B, PLIN2, KLF10, WDR7, PTCD1, EPRS1, EED, NDUFA2, CHERP, NAALADL2, CPT1B, TTC33, ANGPTL4, NCOR2, CPT2, HIKESHI, ACSL5, NUDT9, SRP68, DGCR8, E4F1, MRFAP1L1, NOAZFP, MRPL24, ABCD2, TUBE1, ARFRP1, ZNF367, STRA6, NEURL4, CXorf38, PDSS2, ZNHIT1, CYRIB, ASB7, MBP, CFAP99, PRPF31, TAFAZZIN, BCL9L, ZNF331, CAT

Column: pone.0016344.s008.xls-S3_High_Confidence_PPAR_Peaks-Primary_Gene_Name
Genes (254): ECH1, ITFG1, ISCA1, NEXN, LRRCC1, CRLS1, CSNK1G2, LEO1, TALDO1, MAP2, TBX15, DNAH14, KLF10, SNAPC4, BCL9L, TTC33, NUDT13, SURF6, APH1B, UCP3, PRPF31, CXorf38, CDK8, MLYCD, VOPP1, UTP25, CYRIB, NAALADL2, ITGB6, CAPZA3, DOCK4, NAA30, NF1, DMAC1, ANXA1, TNFRSF1A, ZMYND8, WDR7, MRFAP1L1, H4C2, PGLYRP4, DGCR8, ETFA, HSD17B4, TAF5, FERMT2, SPIDR, KRT7, SEC61A1, MRPS25, PTRH2, IFFO2, LASP1, SAXO6, PKN2, EIF3D, GALNT6, TBC1D8, GIT2, NOAZFP, MYO18A, ADNP, TUBE1, RNF111, C19orf53, TARBP2, SLC38A4, CLEC16A, NEURL4, KLF11, ZMIZ1, AUTS2, RPS16, HDGF, ELP3, RAD52, FSIP1, PPP5C, CSTF2T, ZNF354A, TRAF3IP2, SCRIB, ZCCHC8, BET1L, DCP1A, RPS3A, PIK3IP1, SLC25A18, PBRM1, TOMM7, PDE1A, HADHB, PLIN2, SLC25A20, PITPNM2, PDE4B, PPP1R12C, CIAO3, CHERP, ISYNA1, LMTK3, LBH, STXBP2, FAAP100, SHKBP1, CAT, MMD, TRIM25, EMC8, ACSL5, KIFBP, KCNN3, HSDL2, ABR, FAF1, CPT1B, ZNHIT1, UROS, PYY, PLIN1, NCOA5, DRAM2, MAF1, GPR137, ZNF862, PDSS2, BANP, MRFAP1, DNAH5, ERP44, OXSR1, JRK, WSB2, COA8, MRPL46, CPT2, IMPA2, HMGCS2, MGAT4B, RNASEH2C, MRM1, RCOR1, PSMB6, VAMP8, ADGRB2, MPI, TSPAN4, FAM227B, COQ5, ELOC, AHCYL1, TUT1, AK3, CTU1, PANK4, BIRC7, TTI2, KIAA2013, TIMP4, EPRS1, HIKESHI, NR2C1, ACSL3, VKORC1, AK9, MBP, SPNS3, ZNF367, ZCCHC24, FOXL1, NFYA, HS6ST1, CTNNBL1, NUDT9, H4C3, DLAT, GRHL3, DDI2, LUC7L, SLCO3A1, MRPL24, ETFB, NDUFA2, DLG4, ZNF354C, ZNF444, DLC1, FKTN, ZEB1, DCAF8, CWF19L2, DRC3, ACAA2, ANGPTL4, ZMAT2, GUSB, GNAL, ATXN2, TMTC3, HAX1, TMEM135, TNPO3, NFATC3, NCOR2, CCDC18, E4F1, CTBS, MTIF3, DYNLT1, PHAF1, GLP2R, HSD17B12, PTCD1, LETMD1, MFSD1, ZC3H15, MCTP2, TBX6, PTDSS2, GUCD1, PPIF, C4orf46, DNAAF5, EED, AP3S2, SLC7A6OS, STRA6, KLHDC9, PRELID3B, FKBP15, ASS1, MRPL34, TGDS, CPT1A, ZNF337, WDFY2, MADCAM1, H1-2, SCAF1, ZNHIT6, ZSWIM9, CLDN15, KLHL35, ZNF331, MAP1LC3B, SRP68, NFIC, CACUL1, ZZEF1, PI4KB, ABCD2, FAM9B, ASB7, ARFRP1

Column: pone.0016344.s015.xls-S10_Expr__Validated_Geneset-Gene
Caption: (relative to control siRNA) was verified by RT-qPCR for a total of 53 genes (**Dataset S10**)  Data set of validated target genes ( n = 53), including primers used for RT-qPCR analyses. (XLS)  Click here for additional data file
Genes (51): PDK4, SYTL3, TTC33, AHNAK, MYO18A, KLF11, PLIN2, ANGPTL4, KLF10, MLYCD, ZNF354A, ABCA1, ZNF367, PPARG, DOCK4, NUDT9, ETFDH, GRAMD2B, TMEM135, ETFB, NUDT13, ISCA1, CDKN2C, TNFRSF1A, BLOC1S4, ACSL5, SLC25A20, EXOC6B, GPR180, APH1B, VAMP8, DIAPH1, AK3, CYB5D2, CSNK1G2, UROS, AP2A1, RUNX1, DCP1A, HSDL2, ACAA2, PLIN1, BIRC3, IMPA2, CTBS, CPT2, TALDO1, IFIT2, HMOX1, TIMP4, ECH1

Column: pone.0016344.s015.xls-S10_Expr__Validated_Geneset-Ensembl
Genes (50): CDKN2C, BLOC1S4, IFIT2, AP2A1, HSDL2, GRAMD2B, TALDO1, PLIN1, TIMP4, PDK4, ACSL5, RUNX1, DIAPH1, HMOX1, TMEM135, TTC33, NUDT9, UROS, ECH1, ANGPTL4, ACAA2, ETFDH, DOCK4, ABCA1, AHNAK, ZNF354A, NUDT13, MLYCD, MYO18A, SYTL3, KLF11, CYB5D2, PLIN2, EXOC6B, CPT1A, ETFB, AK3, VAMP8, CSNK1G2, ISCA1, APH1B, IMPA2, BIRC3, KLF10, ZNF367, TNFRSF1A, CPT2, GPR180, CTBS, SLC25A20

Column: pone.0016344.s012.xls-S7_GW501516_regulated-GeneNames
Caption: siRNA and, in parallel, in the presence or absence of GW501516 (Datasets S6 and **S7**)  Microarray analysis of WPMY-1 cells exposed to GW501516 or solvent (complete list). (XLS)  Click here for additional data file
Genes (468): HIP1, PKN2, FAT4, INO80D, LRRCC1, NDUFAF4, CLPS, RBM4B, METTL14, OSBPL8, UBL4A, TRIM25, HP1BP3, TMEM126B, DNM1, APP, SMCR8, USP31, FAM135A, GPR107, HIRIP3, GOLPH3, KIDINS220, HERPUD2, RBM27, CERK, COL1A2, VCPIP1, CPLX2, CACNA1H, SSR1, HOOK2, RLF, LMNB1, AHNAK2, CAV2, ANGPTL4, CDKN1C, TTC9B, PILRA, NR1D2, ZKSCAN7, ARL13B, TXLNG, CIB2, MARVELD2, MAN2A1, CRY1, FAM117A, KRTAP4-11, SYNJ2BP, LSM14B, SET, KRABD4, PUM1, CASTOR2, H4C5, BNC2, CDC37L1, GABARAPL1, BMAL2, VEGFA, CSHL1, TRAPPC9, GNB4, DCK, OR5A1, MINDY2, SFXN2, OGG1, PKM, SLC14A2, FANCA, PRR12, TSEN54, PIP4K2A, GALE, MAPK8IP2, TRAF3, ANP32A, YLPM1, SHISA5, DLG5, GPI, PBX2, F11R, LIN37, SRC, PHF23, ALKBH2, FIGNL1, NUDT19, C11orf16, INVS, IP6K1, RGS12, GALNT10, RNF169, FBLIM1, SHOC2, FGF2, C6orf89, ABHD2, XPR1, SRBD1, FBXL6, BCL9L, SHROOM1, ZBTB20, ZNF404, ZNF670, L3MBTL1, ZNF346, SARAF, PDCD6, MTRFR, FLNB, H4C2, LRRC75A, UGCG, SP140, JUN, CCNJ, ARF1, NFS1, MAPKAP1, CACUL1, STAT3, TOPORS, OR7C2, CDK10, NMNAT1, MTMR9, TOR1AIP1, HOXB9, ESF1, ERICH1, DMAC2L, HHIP, IL7R, NAPG, OR11A1, CRTAP, PXN, AKT1, CPOX, TMTC3, TNPO3, NF2, UBQLN1, PTCRA, PSTK, ZSCAN25, TNFSF9, H3C2, H2AC25, IRF1, CDK2, AP1S1, COL9A3, ZC3H7B, GTF2F2, AR, RCC1, ZNF652, SEC22B, FOXE3, TMEM179B, PPARG, BCL10, SLC43A1, RAB42, TCF7L2, ANKRD11, ZBTB44, SH3KBP1, SNRNP48, PEX7, SMAD5, ZBTB43, MTERF1, SEMA6B, RBM12B, LDHC, AHNAK, PDCD2, PEX26, TRIM46, ADRA1B, ZNF671, TERF2, GSK3B, PIP4K2B, NBEA, SLC7A1, STAT2, NOX1, PABPC1L, KCNK5, MLLT10, ARL4A, TTI2, ST3GAL2, CLIP4, TRIM66, LFNG, TAMALIN, TCF25, COL8A1, ANTXR1, GNL3L, SH2D5, MKI67, WWP1, CA13, MLF1, TMX3, DLG1, ANKZF1, DNAJC4, TNPO1, GOLGA2, ACAP2, LARP7, GSDMB, ARL17A, KIAA2013, CSTF3, TPM1, DNAJC11, TMEM97, TMEM161A, KIN, USP36, PLEKHA1, RNPS1, DHX57, IDE, HRH2, ZBTB3, MBOAT2, IMPA2, LUC7L3, REV1, FBXL7, CHD4, RFX7, IDS, PPP2R2D, DCAKD, NAPRT, RNF34, CDS2, ARHGDIA, NFIL3, SNRPB2, TSNAX, UBFD1, TBC1D20, ARRDC4, H4C13, H4C4, AAMDC, CHD8, ANAPC7, FGF1, SLC20A1, TRIM14, SSC4D, MEIS2, CHTF18, IPO13, GPR137, SLCO4A1, RAB32, ZNF317, SHC3, CCDC150, ASTE1, SINHCAF, SRGAP3, WWP2, SIPA1L3, MORF4L2, RSRP1, NEXN, HIPK2, STRN3, CLCA4, ZNF264, TUBB3, CPLANE1, ANKRD26, TMEM102, LNX2, ACAA2, CENPT, AASDH, FMN2, HGSNAT, NFKB2, MTPN, CCNA2, KLF14, DIRAS3, DOCK4, NSD3, HPS3, PPP1R12A, MBOAT7, ZNF628, GBP2, TRIO, DENND1A, VHL, PRKCA, UCN3, GART, SNX12, MAPK14, ADGRG6, GPC2, POLQ, PPP6R3, GNE, CEP152, MAN1B1, STX2, TMED7, NOL6, MAP3K2, LPAR2, ENC1, PTPRG, INHBA, CMTR2, PLIN2, TSPAN9, EFCAB7, ZNF8, ANKRD28, H3C4, C2orf81, MRPL50, VPS13C, C2CD5, UGGT1, PLEKHA2, SEC31B, BPNT1, GRB2, KLF12, MOBP, ITPRIPL2, CPED1, CHMP2B, TK2, BLOC1S6, DOP1B, ARHGEF2, SLC25A13, TYROBP, POLR2A, PRRC2B, ROCK2, NELFCD, USP15, SLC25A20, NOL8, PHAX, SMYD2, LRRC34, FKBP7, CEP250, MED7, DIPK1B, INKA1, MPHOSPH8, CARS1, STK4, ZNF195, EP400, DDX3X, MTFR1, KMT5B, TCEA3, MGST1, B3GLCT, ADAM9, NUP153, CBFB, GINS4, RBM5, LPP, CBX1, UACA, RAE1, ANKRD29, PPM1B, ZNF292, LAMA3, GTPBP6, FAM234B, CENPC, ACBD3, CTSB, SMYD5, ALCAM, RBBP6, PAPOLA, CSKMT, FKBP14, DENND6A, EHMT2, CSTF2T, CLOCK, TRIP13, RIPOR3, CENATAC, OC90, H4C3, PLK2, GCFC2, AQP10, PHETA2, DST, ZSWIM1, BCL2L1, RAB3B, DTWD1, ETV5, DEF8, USP37, SLC60A2, SKI, RAF1, ANKFY1, F2RL1, LCOR, NUCKS1, PABPN1, B3GALNT2, ASCC3, TBKBP1, RNF213, NUP155, HAUS6, FRMD4A, FXR2, SEMA3A, CYP2B6, UNG, NDUFC2, VAC14, CSNK2A1, IRS2, OGA, CDK1, ARHGAP18, KCNAB2, DIDO1, SHMT1, NPFF, RFX1, NELFE, ATG4A, TAGLN, RPRD1A

Column: pone.0016344.s012.xls-S7_GW501516_regulated-Genes
Genes (457): AKT1, RGS12, ENC1, TSPAN9, GOLPH3, GPC2, RPRD1A, C6orf89, LUC7L3, NOL8, NFKB2, CSTF3, NDUFAF4, RBM27, ZC3H7B, MAPKAP1, LAMA3, PDCD6, LRRCC1, DLG5, IMPA2, NF2, PTCRA, ANGPTL4, UBQLN1, CRY1, AHNAK, UCN3, PABPC1L, STAT3, DCAKD, ZSCAN25, WWP1, CDKN1C, HPS3, TMEM97, ACBD3, STX2, SMCR8, UBFD1, KMT5B, HGSNAT, LARP7, TOR1AIP1, ASTE1, ZNF292, VEGFA, OSBPL8, WWP2, RAB3B, NOL6, BNC2, BCL10, ARHGAP18, CPED1, ARL13B, MAP3K2, SLC60A2, RAF1, EFCAB7, NSD3, DOP1B, LRRC75A, FMN2, ETV5, PPP6R3, PPP1R12A, GALE, MAN1B1, NAPRT, GBP2, MTPN, SLC25A20, PKN2, MAPK14, KIAA2013, TMX3, VAC14, TRIM14, NFIL3, OR7C2, TTC9B, SARAF, PPARG, UBAP1L, ZNF671, GART, RSRP1, DNAJC4, C2CD5, IDE, FLNB, LDHC, PLEKHA2, H2AC25, GCFC2, FXR2, RNF169, SP140, ZNF317, JUN, CHTF18, NR1D2, ANKRD28, B3GLCT, ALKBH2, PHAX, CARS1, REV1, INVS, SHOC2, VPS13C, RBBP6, INHBA, TNPO3, CPLX2, SMAD5, BCL2L1, H4C3, TSNAX, GOLGA2, GTPBP6, TCEA3, RIPOR3, BMAL2, SH3KBP1, SHROOM1, LCOR, CSNK2A1, RAB32, GSK3B, UACA, TPM1, MED7, GABARAPL1, FKBP7, MAPK8IP2, ZNF195, LPP, PSTK, CLIP4, ERICH1, POLR2A, CENPT, RNF213, LPAR2, OR11A1, TRIM66, HHIP, DMAC2L, TBKBP1, NEXN, GPI, AHNAK2, CLCA4, APP, ACAP2, RNF34, GNB4, ZNF264, ACAA2, FIGNL1, CCNA2, PRR12, CMTR2, SLC7A1, ANKRD29, DIRAS3, TMED7, UGGT1, SLC20A1, DNM1, CACUL1, F11R, CTSB, FAT4, BLOC1S6, F2RL1, MKI67, FAM117A, ARHGEF2, TK2, GRB2, CSTF2T, METTL14, KCNK5, ARLN, SH2D5, DST, ARL17A, SIPA1L3, SET, NAPG, AASDH, STRN3, H3C4, KIN, TMEM179B, POLQ, SHMT1, INKA1, PHETA2, CBFB, IPO13, MTFR1, TNPO1, RLF, FOXE3, DIPK1B, YLPM1, CHD8, LFNG, ATG4A, SRC, CCNJ, IP6K1, ZNF652, EHMT2, NDUFC2, PPP2R2D, VCPIP1, CDK2, TMTC3, TXLNG, DTWD1, TCF7L2, CDS2, HRH2, MBOAT2, OR5A1, SFXN2, L3MBTL1, CA13, MEIS2, TRIO, CCDC200, HOXB9, DHX57, ANP32A, SEMA6B, ZKSCAN7, TSEN54, GALNT10, PKM, CIB2, CLOCK, HOOK2, CACNA1H, LSM14B, SSC4D, PABPN1, ADRA1B, BPNT1, XPR1, SEMA3A, MTERF1, ZBTB3, ARF1, PLK2, GNL3L, TAMALIN, MLLT10, CBX1, USP37, PBX2, TBC1D20, ZSWIM1, SLC43A1, SRGAP3, ARL4A, MARVELD2, CDC37L1, NUP153, ANKZF1, USP36, NFS1, NELFE, FRMD4A, FAM135A, B3GALNT2, SMYD5, NUCKS1, SRBD1, LMNB1, PILRA, COL8A1, TRIM25, HIPK2, IL7R, CEP152, TAGLN, ZNF346, PEX7, FGF1, FKBP14, SLC25A13, CENATAC, DEF8, TYROBP, DENND1A, KRABD4, INO80D, GNE, LNX2, CRTAP, FBLIM1, NMNAT1, RFX7, ADGRG6, TNFSF9, PTPRG, AAMDC, MINDY2, CPOX, RAB42, ANKRD26, IRS2, PRKCA, NELFCD, TRIP13, PIP4K2A, DNAJC11, EP400, CLPS, CERK, SEC31B, MAN2A1, HHLA1, MOBP, GSDMB, OGG1, RBM5, MTRFR, SYNJ2BP, HP1BP3, CEP250, ANTXR1, VHL, GTF2F2, LRRC34, MORF4L2, CHD4, ANKFY1, GPR137, LRP1, DENND6A, TRAF3, FAM234B, RBM4B, CSHL1, GPR107, SSR1, RNPS1, TOPORS, SINHCAF, ANKRD11, KIDINS220, ITPRIPL2, DDX3X, UNG, C11orf16, NUDT19, ROCK2, HERPUD2, ZNF628, FANCA, ALCAM, ESF1, ASCC3, SMYD2, MLF1, IDS, TCF25, RBM12B, TRAPPC9, PAPOLA, IRF1, ARHGDIA, CDK10, COL9A3, SHISA5, TMEM161A, NPFF, SLCO4A1, USP31, FBXL6, MPHOSPH8, ZBTB20, PLIN2, TERF2, TMEM126B, CCDC150, DLG1, ZBTB44, MRPL50, PXN, CDK1, PDCD2, NOX1, SLC14A2, TRIM46, DOCK4, FGF2, GINS4, PHF23, CYP2B6, MTMR9, AR, COL1A2, KCNAB2, RFX1, ZBTB43, SKI, PUM1, ARRDC4, CENPC, ZNF404, SHC3, PEX26, SNRNP48, SNX12, DCK, ADAM9, ANAPC7, KRTAP4-11, MBOAT7, MGST1, NUP155, PPM1B, TMEM102, FBXL7, DIDO1, STK4, RAE1, KLF12, PLEKHA1, HIRIP3, AQP10, CSKMT, USP15, HIP1, CPLANE1, AP1S1, UGCG, HAUS6, CHMP2B, BCL9L, NBEA, SNRPB2, ST3GAL2, TTI2, CAV2, UBL4A, RCC1, STAT2, ABHD2, OGA
